Gene lists read by software from the paper's tables and supplementary files (Rummagene). Names were converted to human gene symbols, whatever the organism studied; row order is not kept.

Genes (26): AFDN COL6A1 PECAM1 APC EGF FGF20 BDKRB2 IL7R NOTCH3 TJP1 HES1 FGF12 IL11 PRKCZ FGF14 HLA-DMB CCL2 CDH1 TPO AKT3 ITGA6 OCLN RAB3B CHRM1 CCL20 LAMA1
Column: 12943_2014_1444_MOESM3_ESM.doc-0-
Caption: with MCRS1 activity, we performed a microarray analysis to determine the mRNA profiles of EPLC-**3**  Additional file 3: Differentially expressed genes related to the EMT program based on the microarray data of EPLC-32 M1 and MCRS1-depleted EPLC-32 M1 cells using KEGG analysis. (DOC 88 KB)

Paper: PMC4233086
